Paper: PMC5346820
Source: Rummagene, which extracts columns of genes from supplementary tables. Genes are given as human symbols even where the study used another organism, and not in the table's order.

Column: GHFBB-10-021.nxml--Unnamed_1
Caption: Seven key proteins were selected (hub-bottleneck proteins) and their characteristic parameters are shown in **table 2**  The seven determined hub-bottleneck nodes of the human gastric PPI network. The characterized nodes with degree value≥60 and betweenness centrality ≥ 0.03 are selected as hub-bottleneck nodesTP53EGFRALBERBB2AKT1SRCCTNNB1
Genes (7): AKT1 ALB CTNNB1 EGFR ERBB2 SRC TP53
